Source: Rummagene, which extracts columns of genes from supplementary tables. Genes are given as human symbols even where the study used another organism, and not in the table's order.

Genes (2124): FKBP9, ATP6V1G1, ZNF324, C11orf24, RPL7A, JPH2, RAB11FIP2, VSIG10, HTRA3, LNPK, CTTN, VPS13C, PC, FMR1, ADAM10, PRKAA1, AXIN1, PTPRK, ZNF217, PIP4K2B, ARL4A, CLN8, IFNGR2, CXorf38, FYN, CUL4B, FNBP1L, FAM89A, HLA-E, RWDD4, ALPP, CIAO2A, PLAGL1, DKK3, LRP5, FAM171B, PYCARD, SLC2A9, IL6R, SLC43A2, CHD9, PCYT1A, PTGS1, KRTCAP3, GTF3A, XYLT1, PLAAT3, LDB1, FEZ2, LGALS9C, EIF4G2, HSF2, POLD3, GBF1, TYSND1, TMSB10, UBE2Q1, PEA15, OSBPL1A, PSCA, ITGA5, NCAPG, SOCS1, C1RL, C14orf132, POLK, SLC1A3, RRAGA, SYT16, KIF17, DOCK5, FNBP4, PCDH1, POLR1B, STAT6, EPPK1, PTP4A2, CDK19, DDIT3, SLC25A23, SRP9, CYP26B1, CCDC88C, ATP2B1, APOBEC3C, ABHD2, ADRB2, MRPS12, LURAP1L, BDKRB2, UPB1, PTAFR, ENO1, ZNF326, CROCC, ATP8A1, SRXN1, SNX10, BTG3, LARGE2, UQCRH, NCOA3, PSMC1, PLAC8, PAGR1, CLMB, ALDOC, RPL28, MECP2, KANK4, RPS27L, KYAT1, NT5C2, SAMD9, CD109, ALKBH2, UBE2T, E2F7, MAPK9, ATP2C1, BCL11B, NFYB, KIRREL1, RUFY3, PRMT2, RPL27A, ACTL6A, PKP1, CHST2, CDKN1B, RASSF10, ETV3, NCR3LG1, PTCHD4, PRDX5, TIMP2, AGTPBP1, BNIP3L, TM9SF4, FDXR, LRRC8B, MYC, RNF19A, HMG20B, ZNF551, UROS, CARHSP1, TGFBI, SPATS2L, RUSF1, NETO2, FLRT3, CD81, AKR1B10, ATG101, TTK, SGO1, TAB2, STK17B, MMP13, TCEA1, PKIA, SIX4, CDIN1, DCAF4, PTPRB, SOAT1, CHMP2B, DIPK1A, DDX28, ATXN10, ZNF398, GALNT2, PRKDC, PPIA, GPR68, CCDC71L, NSDHL, INPP5D, EXO1, STAG2, CD68, H1-3, RPS28, DLC1, TCF19, ARAP2, MXD1, ABLIM1, PTGFRN, DAB2IP, COA7, TMEM106C, SREBF2, TLNRD1, EXOC1, CLEC2B, NCOA5, HR, TFPI, SLC47A2, PODXL2, SH2D4A, TNFSF15, KRTCAP2, CEP128, HMGN2, SRGAP2C, CELSR1, EPS15, GALNT9, RAPGEF3, JAK1, KCNS3, PLEKHH1, L1CAM, CCNI, LAMB3, RAB35, LDHA, PDS5A, CYB5R1, TMEM219, RNF180, CDA, IGFL1, SAMD9L, PKN2, KRT17, ENDOV, BRCA2, FN1, CDK2AP1, WDR37, ABHD12, KLHL36, NRP2, JPT1, MBNL1, SDC1, ARHGEF16, PCNP, KREMEN1, NOXO1, RAD50, PDE2A, MARS2, BROX, VMA21, ERI1, SMC2, PRIM2, UPP1, NUDCD3, SACK1C, MDM2, CRKL, RASAL2, EVPL, CMTM6, MCOLN2, ABT1, CEP55, AGPAT2, ARHGDIB, GINM1, HS3ST1, TPM2, TRAF3IP2, GNA15, ATXN7L3, POLR3H, H2AC13, PCSK9, PCNX4, BDNF, CENPC, TACC2, RICTOR, PSMB1, GLCE, ASB6, CEP152, THEM6, PHLDA3, MED13, HMOX2, RPL11, SYTL2, PLAU, ABCC9, DHX34, ARL4D, SYT12, CKS2, MYPN, MIS18BP1, TM4SF1, PPP1R12B, PHIP, EFNB1, FBLIM1, PTHLH, IL1RAP, RBM12, NUDT8, PDXDC1, IDS, LY6E, FTSJ3, DUSP10, MOB3A, NTN4, NLRP3, TMPRSS4, IMPA2, SREBF1, CHMP1A, FAT1, CDC42SE1, TMBIM1, MMP1, MSRB3, NLRP1, ENDOU, BCL7A, UBL3, IFFO2, H2AZ2, HNRNPLL, SKI, ESPN, SMOX, JDP2, UBE2R2, RHOB, FRMD5, TIGD2, IGFBP2, CLOCK, CFI, GPATCH2L, DDIT4, NCBP1, WDR91, TOPBP1, CENPF, KRT8, PUF60, SNX3, NRG1, SGTA, TRAF7, PIK3R1, CDCA2, CEP57, RASA1, PRXL2A, B3GALT6, RBMXL1, FAM120A, RALGPS2, FUT1, FGD3, TGFBR3, BAG1, TRAPPC12, KIF24, MCFD2, ZRANB2, DLG1, MFN2, TGFBR2, IPPK, SESN3, HERC4, CYP4F11, ADIPOR2, PSAT1, RAD18, ARHGEF1, LSS, C12orf75, JUND, SAMD12, DHX36, CSNK1E, TENM2, RIN1, E2F8, PSMD7, GNB1L, MAP7D1, FARS2, ANKRD11, TSPAN9, AKAP8L, ARSI, PAIP1, B4GALT4, SPIRE1, CFAP251, SGSM3, ENTPD7, CDS2, PTGES, PGM2L1, CACTIN, GRWD1, RACGAP1, PPP1CC, RASGEF1A, JMJD4, NCBP2, AFG2A, SLC7A7, KLF13, TMEM131, SEMA3A, RALA, TXK, ZYX, LSM7, DKC1, IGSF3, ACTB, RAP2A, HDAC5, UBL4A, HDGFL3, ATP10D, HSD17B8, AGTRAP, EPG5, ZFP36L1, SLC35A1, TNFSF10, COPS4, SCEL, TSHZ3, BMAL1, EPB41L2, BCAM, SULF1, SLC9A3, SLFN12, COPRS, ZNF485, TUFM, INAVA, IRS1, FAM234A, SRRT, TREM2, SPRED2, DRC8, ING5, GBE1, ZNF441, DPYSL3, SUCLA2, PDCD11, MRPL14, ASB13, FBLN2, TOMM34, ADAM12, PLCD1, MAD2L1, NME7, SAXO6, MAT2B, KRT31, POLR1C, TLCD4, MORF4L1, MRPL16, CTSA, CD24, RRS1, FZD4, SNAPC4, MARCKS, CDC14B, RRP1B, CNGA1, ANTXR1, WDR26, GSTP1, LAD1, ARRDC4, PIM1, PCDH7, BCAP31, RRP1, H2BC9, LHX6, CXXC1, IMP4, TRIM47, TRIM22, AP5S1, BCL6, GET4, ABHD10, ANKRD13A, FBXO11, SLC33A2, ETFB, C8orf58, SET, ZDHHC11, MYORG, JAG2, SF3B1, CD9, DSCC1, HSD17B2, NCOA1, ALPK2, GPR78, C1GALT1, MAP1LC3B, FBXO5, TGFB2, ZDHHC7, TBL1XR1, IMP3, MLH1, RGS12, CTDSPL, CCDC142, FDX1, ANO6, TRIM7, ACKR3, FOXM1, GPATCH4, PLK4, PGAM2, GPATCH3, C2CD3, RAB14, CDK14, FASN, TUBGCP5, SLC1A5, RNASE1, ANOS1, MALL, CNTN1, GALNT10, GPRC5B, CPA4, LFNG, ADGRG1, TGM1, GCNT4, EHD1, ABCB10, REXO2, RRM2B, SLC36A4, B4GALT2, INPP4B, ULK3, ADH5, PPRC1, AURKA, DNAJC5, MAGED2, SH3BGRL2, INO80, MICU2, ATRN, ENOPH1, ATP2C2, EEF1A1, GAA, PRKCH, PWP2, ANAPC11, CYP24A1, NNMT, ZNF367, FGFR3, TOX, NDUFA8, HDAC2, KRT75, ATXN1L, CHID1, MTRR, CCDC3, ALDH2, SCRN1, FGD6, IQCB1, TNFRSF21, CLSTN1, HAPSTR1, SLC30A4, SNRNP70, CDKN2B, TNS4, COL4A1, CYGB, HPRT1, CAMKK1, PROCR, NECTIN3, HMGN1, H2AX, RBBP4, GPX1, APOOL, STXBP5, SLIT2, BRD2, CDH13, TMEM44, CFL2, COL17A1, PITPNC1, DNAJB6, TNNT1, MITF, IL4R, SCARB2, CDH2, SNTB2, HS2ST1, ACSL5, DNAJC13, QPCTL, SLAMF7, ZMYM5, SSH1, MAFK, LTB4R, CLP1, SLFN5, EXTL3, PPP2R5C, SPRY4, STRADB, RRM1, MTSS2, TNKS2, IGFBP3, ZNF335, PTPRE, SHISAL1, PHF20L1, FANCI, CRY2, C4orf46, PPIP5K2, TP63, PHLDB2, PRKX, EMB, HSPA6, SLC7A5, RABAC1, CDHR1, LSP1, BCO2, EPS8, PFKM, SLCO4A1, MCM5, PSMG3, NUP160, SLC29A1, TWSG1, TRIM25, HTR1D, ABCA13, TRPV6, CMTM3, SACK1G, PUS1, KRT14, CALML3, NSF, SERPINH1, HNRNPK, RAD21, RPS6, ZNF133, AGPS, GTF2A1, TARBP2, IFI27L2, AAR2, FAM120AOS, PRICKLE3, ESYT2, MNT, EZH2, ECE2, ERP27, SH3TC1, SOCS3, COL18A1, BIRC3, DEPDC1, SECTM1, RAD54B, EIF2AK3, IL6ST, CAPN7, SLC1A4, NFASC, FLNC, APMAP, NR3C1, ACLY, PHACTR2, RRAD, PAPSS2, ADAMTS15, HNRNPF, C2CD2, MEGF6, MSH2, AHDC1, ACTG1, COL4A2, FTH1, ALDH3A1, ITGB6, MORC4, KIF18A, SIPA1L3, MON2, KRT80, CCBE1, KDM1A, CALM3, COL5A2, ADGRD2, CUL4A, CDC27, PRRG1, DCBLD1, TMEM120B, TNIK, LETM1, SHISA2, TRIM29, C11orf71, UACA, ELOVL5, FST, B2M, WNT7A, IRF2BP2, HSP90B1, EIF4EBP2, FOSB, BRPF1, SLCO1B3, IFITM3, EPHA4, URB2, ARFGAP3, P2RY2, RBL1, ATP6V1H, BAK1, ARID5B, TMEM14B, TMED10, GPR153, ARHGAP18, RAB1B, CD2BP2, FAP, BRCC3, ALDH4A1, ATP8A2, ZC2HC1A, TP53I3, SPOCK1, RFC1, AKAP1, NOP56, ZFYVE28, IL7, RPP30, NTRK2, CALM2, TENT5A, NDC80, CDC42BPA, POP1, ZNF696, DTX2, FAM25A, COL5A1, UGP2, TMEM115, IFIT2, ASCC3, DIAPH3, BSG, ARAP1, ZNF668, WLS, SNX24, AKR1C2, SFPQ, DRG2, WDR62, CLMN, ARHGAP5, GALNS, NSMCE1, SH3BP1, HSPA1B, KCNK1, PHLPP1, TP53AIP1, SSH2, HIF1A, SLC12A7, USP1, WDR1, CLU, SLK, RBMS3, INTS11, PPARD, VBP1, CEP135, APOL6, F8, TRIO, DPYD, CCNB1, GM2A, ANXA5, PLXNA1, PFDN1, CNN2, PURB, GDE1, CCND1, CNKSR3, LDLR, RCE1, PDE4DIP, ASPH, CYFIP1, PLK2, ARL4C, AKR1A1, GRN, RAB3GAP2, ESF1, NHLRC2, ADAM22, CALR, GDI1, WDR82, MYO18A, ELAVL2, SLC13A3, KLHL5, RNF152, CCDC86, SH2B1, FBRSL1, CKAP2L, N4BP3, SRPX, HSP90AA1, PLPP3, RMI1, LAMC3, RPIA, RPS19, GBP3, ARHGDIA, DCPH1, CCND3, PPIB, XRCC3, RDH10, SBNO2, RALGDS, MIB1, TSR1, ANKRD1, NSRP1, ZNF622, SLC6A11, TACC1, TOR1AIP2, PPP1CB, NUAK2, PDCD6, COL27A1, UTRN, CSTB, PDIA4, GASK1B, FBXO32, FUCA2, MYO5B, EML2, BIN1, FEM1A, MMAB, HOXD11, RIMS2, MAP3K9, ZNF142, FDPS, CREM, DENND4C, ZFYVE16, TGFA, SMAD4, TNFRSF25, MPP3, TMEM43, SNCA, SERTAD1, DCTN1, DSG2, BCKDHA, NCEH1, MMP10, LZTS3, JUNB, CCN1, SNX7, PFKFB4, COL3A1, RPS23, RASIP1, RPL37A, ESRP1, FOSL1, CDCA3, NEDD4L, PHC3, KLHL21, TAF1C, KIAA0930, FAM107B, LACTB2, POLG, HERC3, ITGB4, USP13, DDX60L, GGT1, RPS8, PANK3, ZNF746, FRMD8, KIF16B, HSPB1, TIMCC, EDARADD, THSD4, BCR, NEDD9, PINK1, CELSR3, AAAS, PLAT, PPARA, ANXA2, ANLN, FRMD6, RASD1, GHITM, PNRC2, CISD2, TMEM126B, KCNAB2, CETN2, HYLS1, SLC7A1, KLHL30, MRTO4, SEL1L3, CD55, IDH3B, B4GALT5, LRWD1, NOTCH1, SLC5A10, CDK12, GALNT18, RSRC2, WDFY1, WDR3, MYBBP1A, KREMEN2, CLIP4, USP25, ATAD2, INTS5, BRD9, TNK1, G2E3, RELT, MCM4, PLEKHO1, PCM1, WDR4, GPR75, GJB5, PLA2R1, CENPL, TCAF1, DDX47, AP1S2, YEATS4, RHOT1, TRAP1, STEAP2, EDN2, PHB1, MOCS3, USH1G, S100A9, SH3PXD2A, CARD10, EPSTI1, TRIM21, MSMO1, DHCR7, VEPH1, MDN1, LIPA, FAT4, PRICKLE1, NIPSNAP1, ZMYND19, HJURP, DST, ZIC5, BAG2, TPM3, SMAD3, SH2D5, SOX4, IKZF2, FAS, NISCH, NUAK1, DENND5B, COL8A2, ALDH7A1, MKLN1, SQLE, EIF5, MCM3, NOP2, RNF19B, ABHD3, SIDT2, CITED2, BTN3A1, NDUFA1, CTSF, IRS2, CADM4, RIGI, SPTLC3, MCTS1, FADD, ZSCAN22, DTL, TLK1, CABLES1, THBD, IRF2BPL, SPDL1, PFKFB3, GPX2, FLRT2, PBK, KIAA1143, CSDE1, RRM2, IDH1, EHD3, LIF, F11R, PDS5B, ABCA12, PPP1R15A, BMPR2, DENND1B, EGLN1, RPL8, SLC2A1, CNTLN, KRT5, ALS2CL, PNPLA8, ZNF408, IL17RE, OGDH, VEZF1, VPS26A, SLC22A3, MIDN, SPATA18, EEF2, NEFH, OSBPL3, GPC1, LIMCH1, ZNF581, SUSD1, PCBP3, HSPA13, BRCA1, CLIC4, ACIN1, ZNF496, GPCPD1, GDPD2, MMS22L, IBTK, ADAM8, STC2, SKA1, RAPGEF2, ESRRA, CKAP2, ZNF337, ALAS1, CCP110, CENPI, SEMA3F, CLTA, DDX46, ARMC7, ZNF219, CTSV, RCN3, LRFN4, LNX1, ETS2, NADK2, S100A2, STRN, RUNDC1, KCTD15, GJB6, DLL1, KRT16, DHX32, CASK, PPP1R13L, SLC25A13, DNER, CHPF2, PSMD14, C5, CALB1, MVP, GTF3C4, IL33R, CES2, CCDC85C, NECTIN4, RNF11, SMO, DEPDC7, SAP30BP, RBM38, NPEPPS, MIA2, PSAP, KCTD2, CCDC88B, TPPP3, MDFIC, DZIP3, SMCHD1, TNFAIP2, TSPAN3, CCDC50, TINCR, ANKH, MIMS2, TRIM27, WEE1, ACTN1, NFE2L1, TRIM59, LNX2, MRPS2, APP, OGFRL1, SUN1, RPS3, RRP12, SPECC1, PDPN, RHBDL1, ARPC5L, PSMB2, CDV3, RNF126, AGRN, ARFGEF2, GPSM1, ABTB1, ZNF692, STRBP, CAPN1, TMED5, ARMC5, ST6GALNAC2, STMN3, PRIM1, PRSS23, SOX15, FNDC3A, LRP1, AAGAB, DYNC2I2, DIO2, PPP2R2C, FAM171A1, LAMC2, TMTC4, CNR1, TMEM184A, WNT3A, BASP1, BUB1, MSANTD3, HAS3, DEK, MLF2, MON1A, RFK, C1S, BEND6, DHFR, SLC38A2, ATAD3B, GJB2, MFNG, CTU1, IRX4, TAGLN, ITPRID2, RHNO1, RREB1, ATP6V0B, ASPM, EHF, KLK8, GALNT7, TPPP, HMGN3, OGFOD3, PPIF, HLA-A, MANF, FUT4, DAB2, NDRG1, DLK2, NEK2, FADS1, CSTA, COL7A1, PREB, CNPY2, TRIB3, P3H4, HLA-F, TGM2, GMPS, SLC6A15, SP3, DKK1, TRAM1, MROH6, CCND2, DONSON, BICD2, OAF, H1-2, MAEA, KEAP1, PPP3CA, ADAMTS16, MEAK7, NGLY1, ALDH1B1, VIPR1, KTN1, SLC3A2, PLEC, TRIM38, KNSTRN, SPG21, IFITM1, SLC20A2, MAPK15, MYBL1, EXOSC4, FKBP8, NCS1, TBC1D4, ELL2, CENPN, MECOM, SNRPB, CMKLR2, SEC63, DLGAP4, AP1S3, FSTL1, TRAPPC6A, BBS12, HEATR5A, SMAP1, AHI1, RHOBTB2, DAPK3, SCN4B, MOSPD1, PTP4A3, AQP3, BNC1, TFCP2L1, PAFAH1B1, SS18, CORO2A, MFAP2, EIF3B, PDIA6, NHERF1, MAD1L1, NUF2, KITLG, CDC20, ITPR2, PTDSS1, CDH3, RAD51AP1, IFIT3, SOS2, NPAT, PPP1R10, CCDC127, MDK, MTG2, MT2A, GPR155, PTTG1IP, APLN, DSC3, NAV1, E4F1, ZHX2, PAN2, CHST15, HS6ST1, TNS1, FSCN1, SMURF2, PROSER2, SDHA, IL6, ZNF148, HMMR, C5orf34, KLF3, ZSCAN25, ERBIN, CCNA2, SKAP2, LCN2, NDFIP1, ACSS2, AGFG2, TIA1, CPSF2, CBX2, TOP2A, KDF1, COL9A2, ARHGAP11A, TOP1MT, ARNT2, KDM7A, TXNRD1, AOPEP, KCTD10, PYCR1, DNAJC1, SDE2, SCRN2, TPMT, FXR1, LMTK3, ABCB6, N4BP2, KCNK6, ADRM1, NECTIN1, TAOK2, SLC6A6, TPM1, GSDME, COPS3, DOCK4, C1R, SUZ12, SUCO, HELZ2, SELENOO, GEM, WDR44, SF3B5, CDC50A, MEF2A, ADGRG6, KCMF1, PCNA, PADI3, HEY1, ARHGAP25, ZNF304, PLD3, UQCRC1, MYO9A, OLFM1, ENTPD8, DSEL, IL1B, FDFT1, HPSE, CAMK2A, GRAMD2A, SKP1, STAC, DUOX2, WWC1, SFN, GALNT11, TTC8, SSTR5, GLCCI1, STIM1, NDUFV1, SLC48A1, SH3D19, TJP2, ABL2, FOXK1, GLS, UCK2, MAT2A, SHC3, DUSP2, KLHL4, WNT4, CERS4, CLSPN, WWP1, UBE2E3, SLC7A8, SRBD1, CDC6, RHBDL2, KRT18, RPL7L1, LBR, YIF1A, SLC71A2, RAB28, TUBB4B, NME3, CAMK2N1, DNAJB4, RNF144B, PLCH2, PSMA7, FLOT2, PLEKHG5, HSPA2, ARHGAP32, NIPAL4, ZNF165, ABLIM3, CLDN1, CENPU, GANC, FAM111A, TSPAN5, QKI, IRF6, ITGA3, TMEM140, RNF213, COTL1, ATP8B2, AKAP10, IGFBP6, SKA3, CIBAR1, SMC4, FASTKD4, TMEM259, DSG3, PTGES3, SLC16A7, FABP5, TLL2, NUCKS1, AXL, MPP1, XPO1, CA12, EGLN3, RHEB, THBS2, CYP27B1, CSNK2A1, AKR1C3, ARFGAP1, TMEM158, ZDHHC20, DYSF, HLTF, ZNF410, ALDH6A1, RBM7, LGALS1, NUDT7, GRAMD4, EPB41, SGCB, SLF2, ZFAND5, IARS1, NKD2, E2F1, DCP2, DAAM1, PLP2, CDS1, FGFBP1, LRRC14B, ZNF526, ZDHHC2, SLC10A6, SERINC2, ZC3H12A, TAX1BP1, HRAS, NPLOC4, NAA10, WWC3, DOK7, RHOT2, PDGFC, GSTCD, ADM, CFAP57, ADAMTS6, NKTR, TNFRSF10D, NNT, HSBP1L1, MSRB1, HAP1, RPL12, KRT13, PLEKHO2, PPP4C, POU2F2, VPS37B, PRPS2, ONECUT2, KIF11, UBE2C, BDKRB1, TSC22D1, NMU, TNC, MARCKSL1, SDCCAG8, SPOUT1, ABHD5, RAB26, TMEM138, ARHGEF12, PPP1R18, IL20RB, ZBTB9, IL7R, CYP1A1, ERMP1, EBF3, TMEM229B, FMNL2, NEBL, EFEMP1, F2R, YWHAB, TXNDC16, FAM135A, RAB38, NOCT, STAU1, ADAM9, DBF4, SOX9, PARVA, SACK1H, TSPAN7, EHBP1L1, HMGCR, ATMIN, NSG1, SPRYD3, SPEG, TPD52, ZFYVE21, FXYD3, HERC5, KLF7, FOLR3, BCAR1, MACROD1, STAT1, UBA2, SDC3, TSEN15, ASAP1, HDGF, TRPM4, TES, PLEKHG4B, EREG, USP9X, PHRF1, NCAPH, MLLT6, SHC1, SYT1, WDR6, PCGF5, C3, RASA3, PALM2AKAP2, H1-0, PRKCI, ESCO2, AKR1C1, CPLANE1, ADAMTSL4, TYMP, SEMA3B, TSPAN2, CRIP2, PRKAB2, SLC38A5, HMGB2, YWHAG, DDX60, TARS1, PPP2R5E, ITGB1, SLC35F3, BRMS1, RPL18, BTG1, RPL18A, HEBP1, LGALS3, SGO2, QPRT, PDLIM4, TIGD5, POLE3, STARD13, WDR5, FBXO31, ARHGAP42, XRN1, MDFI, TOP2B, ATG4B, EPHA2, SH3KBP1, CHML, PGAM5, PSAPL1, RTKN, MMRN2, IDE, KPNA4, MASTL, CACYBP, CLTRN, ZFR, OSBPL2, SLC18A2, FRMD4A, LPIN2, TSTD1, ATP6V1C1, BORA, H3C7, APCDD1L, LPAR3, PMM2, CD59, FKBP10, STARD3NL, RRAS2, CNOT11, SEMA3C, TMEM141, PLCB3, VPS50, PLTP, ARVCF, DCBLD2, DDAH1, EPAS1, DNAH1, MAP4K3, SERPINB6, PTEN, TSPAN13, ALPG, FBXL18, MYO10, PLOD2, MAP4K4, CNN3, IGSF8, ZNF574, RPL37, INPPL1, SULF2, UBE2J2, LTBR, GPRC5C, TRNP1, PLEKHF1, TOLLIP, PTK7, GLRB, CDC42EP3, NAMPT, ARL14, MAOA, POLR1E, GYG1, SURF6, TUSC1, PAPOLA, OLFML2A, ICMT, SLC22A23, ADAMTSL5, RPS18, TRHDE, NOP16, HIP1R, GPN2, PHLDA2, LENG9, MAPKBP1, MAP1B, TAF5L, VWA2, CD164, SLC67A2, GPRC5A, LRP8, GTPBP2, SAMD5, NCKAP1, HK2, DOCK1, EIF2AK2, SORL1, SGTB, GJB3, ABTB2, PDGFB, C4BPB, ABCG1, CASP14, SLC75A1, TMEM132A, ANKRD28, BMP4, ROR1, TNRC18, MOGS, SLC25A24, ARF1, CCS, ZMYND11, CLUH, FLYWCH1, PLSCR1, FH, DDRGK1, ZBED11, FADS3, LRP11, SNAPC1, ABCA2, CXCL11, GATA6, URGCP, MYDGF, MAP3K2, ORC3, GSPT1, MFSD1, CENPA, SGPP1, PRNP, MUC1, KIF20B, ARHGEF26, TRPV1, CKB, BCAT2, DNAAF9, PTK6, AIMP2, TRIM24, NFU1, CPED1, PTPN12, NR6A1, OXCT1, LAMTOR4, PAPPA, RAB11FIP3, SPIN1, NDUFS6, FAABTP, PMPCA, CEMIP, TCEA3, PBXIP1, TNNT2, DCAKD, STRADA, EVC, NEK7, CRELD1, CIP2A, TPX2, LDHD, LANCL1, PARP9, PTPRF, FEZ1, ALDH1A1, ZW10, TNFRSF10A, POR, LMO4, FNIP1, SLC9A7, ADORA2B, SERTAD2, RBM15B, PAWR, STRIP2, KIFAP3, DNAH5, AHRR, MVD, JMJD1C, TMSB4X, NUDT19, TXNIP, ASB2, ANKRD13C, ASF1A, GOPC, PARD6G, TIMP4, SMTN, NUDT1, PPARG, WDR54, PLEKHA6, MELK, ZNF584, ASAP2, RAB9A, USP36, DAP, METTL22, CYLD, RBM15, CGN, KIF23, ELOA, ZDHHC9, FAT2, DUSP9, GBP6, KCTD3, SCD, TACSTD2, RHOBTB3, SSH3, CST3, RAPGEFL1, POLR2L, ADAMTS12, AIF1L, SZT2, DUSP7, DHCR24, PDGFA, TUBA1C, ATG3, XG, GGCT, SKIL, RFLNB, YME1L1, TMEM63B, STARD5, SNX16, RHOD, CMC4, HPS6, SULT1E1, CDCA7L, LHFPL2, DOP1A, BCAR3, IGSF9, RBMS2, H4C13, CBR1, GKN1, CPZ, CDC42SE2, MATR3, YY1, CTNNA1, LOXL2, KRT6A, TGFB1, JUN, TMPO, TIPRL, UBR7, STIL, METTL9, NMI, EDIL3, PSMA6, DAPK1, SIK1, RAP1B, PTPRR, ANKRD50, TJP1, RCN1, IFRD1, ASS1, LRRC8A, CDKN3, SRP14, EXT1, STARD4, FAF1, PPP4R4, EPCAM, HNRNPC, ECM1, ABRAXAS1, DHX37, BUB1B, ALCAM, JUP, SHANK3, SMAD2, SLC31A2, MRPS26, ZDHHC12, FAM169A, TRAPPC8, ARL14EPL, SHCBP1, ZNHIT2, PPIH, DUSP6, BAIAP2, BARD1, RABGGTA, B4GALT1, TSPO, GOLM1, MIEF2, GOLGA3, EDN1, ARHGAP29, BIRC2, LMTK2, ADSS2, TBX3, CMSS1, ELOF1, PLD6, TKT, FIRRM, LIN54, USPL1, ECT2, S100A14, STMN1, MIEF1, PJA1, RMND5A, SYNGR2, LRPAP1, NOP14, RPL3L, LTBP4, FJX1, AOX1, ASAH1, PPP2R3A, SDK2, ANXA4, CYP2S1, USP31, RPL10, BBS10, NBN, IMPDH1, TGFBRAP1, S1PR1, FBN1, MYOF, TRIM41, MLX, CTH, SLC4A11, SHROOM3, CRK, VGLL3, KPNA2, PDCD4, DDR1, DYNLT3, PEX3, ATP2B4, TNFAIP1, NGFR, LCA5, PARS2, BLVRB, MMP3, DIDO1, SNCG, MICAL2, KLK9, GCKR, DESI2, POGLUT3, SLC39A8, PLD2, NAPRT, SRD5A3, HAUS7, HDAC9, MED7, CDK10, HIP1, SIAH2, MAMDC4, PLK1, RPL13, PIK3R3, KRT15, PALS1, OPHN1, AHNAK2, FSTL3, GCSH, UBALD2, TBC1D15, PORCN, FUT8, CMBL, CHCHD3, RB1CC1, CDH18, ST14, CLCA2, ZNF114, PITHD1, SCARB1, PTPN9, RAP1A
Column: Table_4.xlsx-SCC104_shp63_combined_DEGs-Unnamed_0
Caption: Click here for additional data file

Genes (1344): CCL28, TRIT1, HBP1, MSMO1, THBS1, SLC25A33, DYNC2I1, PLAGL2, HES6, KRT18, IZUMO4, SCN4B, PRC1, KRT77, LAD1, IRF6, PKDCC, APCDD1, BCL2, C1QL1, ATF6B, KRT6A, HDAC9, B3GALT5, SLC30A3, NNAT, WNT3A, MEIS3, FOXO3, IL11, ZSCAN30, EFHD1, TP63, SYNE1, UBALD2, C6orf15, LDAF1, NECTIN3, SFXN5, RGCC, RAPGEF2, ARHGAP12, CYP4F12, ORAI3, MSRB1, ACKR3, CACNA1D, HERPUD1, KLHL22, MRAP2, FSTL4, DHCR7, LPL, CMIP, RPGRIP1L, PLA2G4E, CACNG4, FGF2, NAALADL2, ZWILCH, PSEN2, PFKM, KLK14, NDRG2, DARS1, PCK1, MIMS2, DQX1, RTL8C, GPR137C, OIP5, BORA, COL27A1, AURKA, FBXO5, FA2H, GAS2L3, H4C4, HID1, BNIP3, FAM227A, SLC9A4, C2orf81, PLCE1, COQ2, UGT8, ADD3, PGBD5, CHRM4, SKIC3, CDKN3, SAMD12, KLF10, ESM1, COA7, KRT8, RANGAP1, ISLR2, DDIT3, HLA-B, TPX2, FBN2, LDHA, GNAO1, KNOP1, MAP3K8, ADK, RAD51, RASSF2, MYC, NDRG1, FAM13A, BRCA2, PJA2, DBT, MITD1, GSTM4, DEAF1, ECE2, TDRP, ZNF470, PDK1, CCNL1, PLB1, PLAAT3, CTCF, TNPO2, SIRPA, AGTRAP, PSRC1, KRT15, IER5L, BCKDHA, TBX2, NR4A1, MGST3, UCN2, MAB21L3, CISH, ZNF48, DZIP3, SGMS2, UBE2L6, STEAP1, RAB3IL1, RGS16, SMPDL3A, SESN3, ARHGAP23, IRX6, GAL3ST4, GCSAM, SLC39A6, PLEKHA1, H2BC13, WDR19, LRATD2, STPG1, GPR153, CRABP2, MFSD2A, ALOX12, H3C4, LPP, NDUFS2, SPMAP2, KRTDAP, MME, FASN, DHRS3, ADAD2, RYR2, PFKFB4, MAPRE2, CYGB, OTUD7A, NCS1, ADGRE5, MUC16, EOMES, INHBB, MFAP5, H1-2, PIF1, KCNN4, HSH2D, AKAP12, ZNF846, MYEOV, RNF19A, USP13, LIPA, LGALS8, WDR91, MR1, TMEM45A, METTL16, SERPINB7, DNAH11, SERPINB3, SLC39A10, REEP2, PLK3, LGR4, ZRANB3, ADCY1, SRPX2, ESAM, TEK, UPK2, HIC2, ATXN7L1, BTBD19, MDGA1, BICDL2, ADAMTS1, TTF2, RHOBTB1, SERPINB13, LRRK1, GLDC, NOS1, H1-5, KCNQ5, CEBPZOS, SCIN, EID3, RIMKLA, SMOC2, CKAP2L, NLRC5, LYPD6, KIAA0319L, HMBS, KY, CYP4F3, APLP1, CXCR4, EFNB2, PRKCA, DKK3, ADAM23, KRT6C, TRABD2A, SLC47A2, DYNC2LI1, FLG, DGKA, DNAJB11, EFCAB7, NFIX, HPGD, FLT4, ENGASE, PKM, ATP8B2, IFITM3, ADAT1, YARS1, PGM1, CDH2, MLLT6, MMP17, UNC13A, GJB3, SH3RF3, SLC7A11, CAMKV, SLFN5, TTC9, CSGALNACT1, NLRX1, MSX2, STEAP3, PGAP4, ATP1A3, ALDH3A2, OPN3, RDH12, ZNF114, CDA, SSBP2, C21orf91, RUMY1, BOC, FANCE, PDF, KLK8, RHOH, MYCN, CDCA2, IFT140, CUL7, GJB6, DAB1, KRT5, VSIG10L, EFEMP1, DYNLT4, NEK2, PLK1, EBPL, H4C9, CYP51A1, PPARA, TRAPPC6A, DYNLT2B, VWA5B2, FRMPD3, MAP1LC3A, CPEB2, TJP3, DSC2, CSRNP1, NTN4, LAMA1, MVP, AKAP6, SOSTDC1, APOL2, KDR, SACK1D, CTDSPL, CD36, CDC20, SLC36A1, MYBL1, ADAMTSL4, RAB11FIP1, CPNE2, ISG15, MXD3, ZCCHC12, HJURP, HS2ST1, RACGAP1, KIF21B, DUSP5, NPTX1, SAMD8, ITGB4, TMC6, ATP2B4, MEAK7, NRXN2, TMEM35B, VGLL1, CEP19, TMEM98, GJB2, BABAM2, RTN4IP1, CGREF1, PRR11, HMGCS1, FTL, JMY, H3C2, IARS2, SLC44A5, SPNS2, KLK10, KCNG1, CNN1, CLDN7, UBE2S, PLEKHA6, KRT17, RRAS, DZIP1L, TMEM40, COXFA4L3, MICAL3, ABCC5, PADI1, H2AC21, EPO, PLK2, UBE4B, MAFA, PTPRG, METTL8, SERTAD1, PODXL, ITGAM, STARD4, AJUBA, AEN, SMCO4, EN2, CGAS, MEOX1, CEACAM6, DIXDC1, PDZD2, PCYT1B, ZDHHC18, H3C7, ETFB, F2R, TET3, DBF4, MEGF8, CYP2C18, IFT70A, TRMT6, TIMP2, WWC1, NRF1, IVL, WNT10A, HAUS6, PAX8, CHST2, PXN, SOX2, FRAT2, PCMTD2, PCP4L1, MPI, SOX30, SPRY4, ABCC4, ARHGAP22, MEIOB, SPARCL1, CHURC1, NMNAT3, TRMT61A, KRT19, G2E3, CDKN2C, CKAP4, NXPE3, MMP10, CHAC1, KIRREL1, PLAU, SPRR2E, HILPDA, EPB41L1, ADRA1D, GOLGA8B, AUNIP, PLTP, MYO5A, S100A13, AP3B2, CEP78, ADH7, ZNRD2, C11orf91, CMC2, SYNPO, TRANK1, CILK1, VWA5A, TARS1, SHCBP1, CEBPD, GALNT16, CPT1A, SLC7A8, ABTB2, SYDE2, IL1B, FOXA1, UAP1L1, KLHL21, POLR1D, ZFHX2, RADX, PRR9, BBS1, TSPAN1, MT1X, KLHL6, HCAR3, DSC3, GALNT18, CREG2, SLC38A6, EEF1A2, PYCR1, CLU, CKMT1A, CIMAP1C, MCIDAS, JCAD, LGALS9, SPINDOC, TNNI1, TFDP2, RMDN2, H2AC20, PGAM1, ALDH3A1, IRF2BP2, TMEM69, ZNF593, CFAP43, ADIRF, SEMA6D, SLC16A9, ASCL2, PTPRH, PLD6, NUFIP1, RAI2, ANXA9, DUSP1, FAM161A, PLXDC2, CFAP126, H1-3, OXCT1, CPE, CAPN12, KRT6B, JPH1, EPGN, PELI1, TRMT9B, BCO2, ANXA6, EGLN3, CELSR1, AKR1C3, BMP8A, TRIM66, SYTL5, KIAA1614, PTPRU, DKK1, SAMD4A, AMPD3, RUMY2, FYN, SOX6, FOS, COL4A2, MTSS1, RIOK3, IL23A, PYCARD, DAPL1, SPAG1, TBC1D30, TGM1, ITGB2, MCF2L, SCD, GPX8, LTB4R, FAXC, GPR15LG, CEACAM1, RASGEF1A, NTRK3, MCL1, CLDN4, GPRC5A, PUS1, CROT, PTTG1, PAQR7, MYLK, ID2, DEGS1, CAPN5, SAXO6, ARHGEF39, GADD45A, MLPH, NME7, SHROOM4, CD59, RRS1, KIAA1217, AMD1, DDX60, GJA3, CCNA2, MON1A, EDAR, CTIF, STC1, TRPV6, CCDC112, TUBB2A, ARHGAP24, RAD51C, SMIM5, TGM3, ZBED6, ACE, LIPT2, BCL11B, FEZF1, KCTD5, DESI1, SPAG5, DSP, LZTS1, SESTD1, LDLRAD4, KLHDC8B, S100A2, CAAP1, TG, YEATS2, HLX, PRNP, CEMIP2, AGRN, CYP2U1, SACK1E, HEY2, TSPAN13, FGFRL1, PAQR8, AP1S3, EXOSC5, WNT5A, SCN8A, ITPRIP, SPINT1, CYP1A1, B4GALNT3, KCNMA1, GPC3, ANKRD29, ERG, GJA1, ARSB, SAMHD1, MMP15, ILDR2, JOSD2, RAET1G, EGR3, ENO1, CHRD, NRGN, ERRFI1, TMEM176B, GK, UTP15, DYNC2H1, FAM184B, CCDC191, PADI2, LRRC8A, MOB3A, DTX4, NGFR, PCDH12, ARID3B, B4GALT5, ALPG, CTU2, ARNT2, SPDL1, ARC, OAS1, KLF9, INCENP, ADM2, ARRDC3, PHF24, CASP1, GSTM1, ZNF395, PCSK9, SH3D19, SYBU, MICA, FZD6, INSIG2, GCNT3, VWA8, SLITRK6, LRRC8E, SLC25A12, CKS2, ADCK1, PAQR3, CRACD, BCL11A, CEACAM5, SKIDA1, CERK, RASSF1, LRRFIP1, ARRDC4, CXXC5, ALK, TASOR2, ANKRD35, DLK2, ATG10, GPLD1, TRAF4, INKA2, CALD1, CENPA, MSRB2, ZNF561, LYRM7, LINGO1, JADE2, MYCBP2, FAM181B, SURF6, MSLN, KCNH2, SH3BGRL2, FREM2, MGST2, AMOT, ING1, FHIP1B, SOCS2, TROAP, NABP1, NTS, PRSS22, ASS1, CRISPLD1, HMOX1, PEX3, IER5, ATP10D, PTPRJ, TGIF2, NRARP, BPNT1, LTBP3, RGS3, BBS4, DAPK1, TMEM263, SDF2L1, EPHB6, GPRC5B, TET1, NES, STC2, ETS2, NUPR1, ATG16L1, PRKACB, LYNX1, ST6GALNAC2, TOP2A, ACP5, AARS1, SLC29A2, RTKN, CHD1, ZNF488, PRR15, MSI1, ASPRV1, KIF26A, TENM4, ATP2A3, TNFAIP8, LYZ, RUNX2, KRT13, ABHD14A, HEATR3, AK4, DEPDC1, CAMK1G, CCNB2, BMP2, ASF1B, DNER, PKP1, PHLPP2, HGF, C1RL, SLC39A11, CACNA2D1, MIA2, FOXP1, AADAC, PDK3, ZNF341, LONRF3, MGAT3, MID1, MVD, CA2, ALCAM, ABCA12, TNS3, DUOX1, DLL4, BLMH, SNX31, RFK, EPB41, TENM2, FIBCD1, ANXA8, GKAP1, KRT9, MDK, PTGS2, COLGALT2, HMGCL, PGM2L1, FTO, COL7A1, SMIM10L2A, OSGIN1, VIPR1, KRT32, ITGA5, TEDC1, HCN2, ZNF165, MEX3B, SDC2, RNF182, ATF3, PCDH19, PRR5L, TNNT2, ADAMTS5, CBR1, INSIG1, FAM107B, GYS1, LYPD2, ARL6IP1, ICAM5, PRUNE2, SLC40A1, CYP24A1, WFDC5, NEO1, MAP2K6, NUAK1, SNCA, CARD16, FAT2, AQP10, SATB2, CCN1, BDP1, PMEPA1, SOX21, SACK1G, CES4A, MTCL1, ERI2, PLXNA2, DUSP4, SDR9C7, KRT1, PFKFB3, PDLIM7, SCNN1A, WDR74, PFKP, TUBB2B, FOSL1, SOCS1, STKLD1, ANXA8L1, DPYSL5, RTL8B, METRNL, TTYH2, AKR1B10, GABARAPL1, UPF1, CD70, NIPAL1, CCDC3, GDA, NRSN2, S1PR5, SIK1, GSTA1, TENT5A, SPRY1, EGR2, TRERF1, JDP2, H2AC4, PLAAT4, TGFBI, HDAC1, PHEX, TTK, CHMP1B, TBC1D32, CACNA1C, LDB1, SPAG17, ABCB6, EBP, SMARCD3, DSG3, LMTK1, TNFRSF1B, KIF20A, HOXC10, GBP6, RUNDC3B, AVPI1, APOD, NR1D1, CHST8, H4C5, SLC22A23, DST, ELAPOR1, MYO5B, TCAF2, CYB5R1, NHERF1, CHST12, IL6R, USP2, ENO2, GSN, HELB, DUSP9, DNAL4, PLEKHB1, RGS9BP, CHKA, KIF14, CSF2RB, SLC30A1, MELK, TRIB1, RSPH3, SP2, FOXN1, SMTN, SLC27A1, RIPK2, MIPEP, TYMP, KCNG3, KSR2, IMPA2, PLXND1, PER2, LTB4R2, FOXP2, NRP2, CFAP20, KDM4C, TWIST1, CPAMD8, EMILIN3, ARAP1, IGF1, H4C3, ANKRD10, PLA2G4F, FAM124A, EGLN1, PGLYRP4, IL17RE, SLC35D3, DYRK3, CCNB1, AOC1, MSMB, H2BC9, GATA2, DSG1, GRWD1, SOWAHC, CERCAM, TNFSF9, EGFL6, MIDN, GAB2, LPIN3, IRS1, CCN2, CCDC146, IDI1, PLIN4, PRXL2A, TFE3, DOCK7, COL6A1, FSTL1, SHC2, IL36RN, TUBA1A, LY6D, GUCY1A1, DSC1, CDK6, PTPRZ1, CDCA8, VLDLR, HS3ST5, RASL11A, C3orf52, DCST2, KRT10, RET, NEK11, FEM1B, RHNO1, H2AC13, DAB2IP, CAPS, CASD1, LPIN1, TMSB15A, ZNF365, IL20RB, CAV1, DNAAF9, GATA6, LCE3E, EPHA7, UROS, ANK3, SLC34A1, THEM5, SH2D2A, LMO1, NPL, IFT81, PPP2R2B, AGA, SLC15A1, POGLUT3, POU2F3, DNAH17, DDI2, RASSF9, ABCC1, PER1, FHL2, TRIB3, EEF2K, ATP5MC1, VPS36, C11orf96, LAMB3, HERC6, PTCD2, EDARADD, TOX3, ASNS, TLE1, ROR2, GALR2, TMPRSS11F, PHRF1, RFX2, FADS6, SMYD3, CCN4, HEY1, CEACAM7, MUC20, AURKB, RNF141, KIF23, UBE2C, GABPB1, C2orf69, CERS3, MYO15B, PUS10, PIM2, PPM1D, H2BC18, TCF24, ZNF546, KIF18A, ADAMTS7, FOXO6, GTF2H5, MAP1S, SH2D5, KIAA1143, ST8SIA1, RNASE1, TMCC1, CDH6, SH3RF1, NLGN2, SREBF1, ZHX3, SEMA6A, EDN1, DIRAS2, TDRD5, EML5, SPRR1A, PTAFR, TACC3, SMG7, CDH26, LDHB, HOXD10, KIF3A, ATP6V0E2, MTHFD2, ST3GAL4, NPTX2, ATP6V1C2, AHNAK2, NUP35, USP51, SEMA7A, TSPAN18, TMEM125, PRLR, GRAMD2A, INKA1, SNAI1, ZNF658, CLIC5, HERC3, KRT80, LRRC15, RAB7B, HOOK3, TMSB4X, TIRAP, CA12, BMP6, CDKN2D, AUTS2, B3GNT5, ABL2, EVPLL, RNF212B, PDZK1IP1, ACBD7, PIK3C2B, KPNA2, RASD1, LGALS3, BACE2, GEM, SNAI2, SLC4A7, ELFN2, RBM24, DPP4, HLF, HMGCS2, UHRF1, PRSS23, PTPN21, NXN, NECTIN1, SCN4A, CDK17, CCNB1IP1, RHOB, NPBWR1, TRIM38, DEGS2, NLRP1, NUAK2, SOCS6, THRA, VAV3, UGT1A3, CARS1, GBP2, POC1B, IL11RA, HES1, ATP7A, CRY1, IGSF3, CPM, PRDM1, FETUB, NEFL, PROSER2, DLX6, NR4A3, TMEM62, CAPNS2, SORL1, LPAR3, NECTIN2, TMEM74B, DCXR, HASPIN, ACP4, BTN3A1, CORO2A, LYLDT1, SPRY2, AIF1L, WNT4, PRIM2, HAS3, KDM4B, BBS9, TTC22, BMP7, MBD5, DUSP7, SPATS2, CGN, TUBB3, USH1G, CORO1A, EPPK1, GDNF, ANXA3, H2AC8, RAD51B, CDH23, ZBTB8B, PANK1, KIF2C, ADRB2, ACAT2, PERP, NOAZFP, ZMYND8, KCNH1, H2AC16, GDE1, ERVMER34-1, KATNAL2, IRS2, ITSN1, PGGHG, DCHS1, H2AC25, H2BC21, ELAVL3, KIF1A, NOP2, CALML3, SMPD3, PRICKLE2, PCSK1, PLAT, S100A6, MYO1B, IQANK1, EPHA2, TUBB4B, MAPKBP1, ATP12A, ACOT11, PDE9A, CENPN, CCDC39, NEK1, TIPARP, SLC17A5, ARMC6, NRIP1, SOX7, PSCA, KCNQ1, DGLUCY, SLC5A10, PITX1, NMUR2, HMGB3, CACNA2D2, CENPP, MACROH2A2, COPZ2, ERO1B, EEF1AKMT3, TRIM2, KHDRBS3, NFATC2, SPRR2D, CKMT1B, SACK1A, RHBDL2, PLCB4, PXDC1, CNKSR2, ISYNA1, IQGAP3, ERFE, IGIP, GDF15, SAMD5, EXOSC6, BAALC, SERPINB8, GHR, PLCXD2, GPAT3, SHISA8, LMNB1, SLC2A1, UNC5A, NCALD, ADRA2C, CAVIN3, HOMEZ, SIX4, RTN1, EPC2, SLC10A6, CLIC4, NHS, SDK2, HES2, CCL26, BCL10, CXCL17, RNF43, C2CD4A, WDR72, PRSS8, CBARP, ULBP1, CD7, RAB20, TRPM8, DYNC2I2, RTKN2, JUN, TNC, EGFR, MMP1, CDR2, HABP4
Column: Table_4.xlsx-SCC152_shp63_combined_DEGs-Unnamed_0
Caption: Click here for additional data file

Paper: PMC9192977 (part 1 of 3)
